Paper: PMC11276563
Source: Rummagene, which extracts columns of genes from supplementary tables. Genes are given as human symbols even where the study used another organism, and not in the table's order.

Column: gels-10-00447.nxml-Table_1-Group
Genes (5): BAG6 C6orf47 CENPX GPANK1 PRB3
